Paper: PMC8980746
Gene lists read by software from the paper's tables and supplementary files (Rummagene). Names were converted to human gene symbols, whatever the organism studied; row order is not kept.

Column: mmc2.xlsx-AHLQuantification_FigureS5-Unnamed_36
Caption: All the data has been included in file **Data S1**  Data S1. Raw data for population growth over time
Genes (6): C2 C3 C4A C5 C6 C7
